Paper: PMC10772457 (part 6 of 14)
Source: Rummagene, which extracts columns of genes from supplementary tables. Genes are given as human symbols even where the study used another organism, and not in the table's order.

Column: mmc6.xlsx-DEG_Cluster5-Cluster_5_1
Genes (281): ABR, ACTB, ADAR, AGRN, AIF1, ANKRD33B, ANXA4, APBB1IP, APOBEC3A, APOL2, APOL6, ARID4B, ARID5A, ARL6IP1, ARL8B, ARPC5, ATF3, ATF5, ATP1B1, ATP6V1B2, B4GALT5, BAG1, BEX3, BIN1, C5AR1, CALHM6, CALM2, CAST, CCL3L1, CCL4, CCL4L2, CCL5, CD109, CD14, CD79A, CDC42, CERS6, CIAO2A, CKLF, CLN3, CMPK2, CR1, CRIP1, CTSS, CXCL10, CXCL11, CXCL2, CXCL8, CXCR4, CYTH4, CYTIP, DAP, DAPP1, DBF4, DDX3X, DENND5A, DNAAF1, DNAJA1, DPYD, DSE, DUSP1, EEF1B2, EEF2, EGR1, EHD4, EIF1B, EIF2AK2, EMP1, ENPP2, ENTPD1, ETS2, F13A1, FCER1G, FDX1, FGL2, FKBP5, FLOT2, FOS, FPR1, FYN, G0S2, GABARAPL1, GALNT2, GBP1, GBP2, GBP4, GBP5, GCH1, GLRX5, GMFG, GNA13, GNB4, GNG11, GP1BB, GTF2B, H3-3B, HBA1, HBA2, HBB, HBG2, HELZ2, HERC5, HES4, HIP1, HLA-C, HLA-E, HMGB2, HMGB3, ID2, IDO1, IFI30, IFI44, IFIH1, IFIT1, IFIT3, IFIT5, IFITM2, IFITM3, IFNE, IL10RA, IL1RN, IL27, IL6, IL6ST, INSIG1, IQGAP1, IRAK1, IRF1, IRF8, ISG15, ISG20, JARID2, JCHAIN, JDP2, KLF2, KLF7, KMT2C, LACTB, LAP3, LCP2, LGALS3, LILRB4, LRRK2, LYSMD2, LYZ, MAFB, MAFF, MAPRE2, MARCKS, MBNL1, MBOAT7, MED13L, MGST1, MIA3, MITF, MS4A4A, MT-ATP6, MT-CO3, MT-ND1, MTCH1, MTHFR, MX1, NACA, NAMPT, NECTIN2, NEDD4L, NEXN, NFAT5, NFKB1, NFKBIA, NIBAN1, NOP53, NR4A3, NRGN, NRIP1, OAS3, OASL, OST4, OSTF1, P2RX4, PARP14, PELI1, PER1, PF4, PLA2G7, PLAC8, PML, PPBP, PPP4R2, PRDM1, PRKAR1A, PTAFR, PTPRE, PTX3, RAB8B, RACK1, RBBP6, RBP7, RGS10, RHEB, RICTOR, RIGI, RIN2, RIPK1, RIPK2, RPL18, RPL29, RPL30, RPL7A, RPS11, RPS20, RPS8, RSAD2, RTCB, RYBP, S100A11, S100A12, S100A8, S100A9, SAMD9, SAMD9L, SAMSN1, SAP30, SAR1A, SELL, SERF2, SERPINA1, SGK1, SGMS1, SHFL, SIAH2, SKI, SLA, SLC11A1, SLC26A11, SLC71A1, SMARCA5, SMIM14, SMOX, SOCS1, SOCS3, SOD2, SPAG9, SPARC, SRGN, SSH2, STAT1, STK17B, TAGAP, TENT4A, TENT5A, TGIF1, TIPARP, TMPO, TNFAIP8, TNFRSF21, TNFSF10, TPM4, TRIM22, TRIM25, TRIM38, TSC22D2, TTC39C, TXNDC11, UBE2Z, USP48, VCAN, VIM, VNN2, VSIR, WARS1, XBP1, ZBP1, ZBTB16, ZBTB43, ZC3HAV1, ZCCHC2, ZNF503, ZNF684, ZNF706, ZNFX1

Column: mmc6.xlsx-DEG_Cluster5-Cluster_5_2
Genes (739): ABHD2, ACAP2, ACTB, ACTG1, ADGRE2, ADRB2, AGO1, AGO3, AHNAK, AIF1, AKAP9, AKNA, ALDH1A1, ALDH2, ALYREF, ANKHD1, ANKRD11, ANKRD12, ANKRD28, ANP32B, ANXA1, ANXA2, AP1S2, APEX1, APOBEC3A, ARAP1, ARHGAP30, ARHGEF2, ARID1A, ARID1B, ARID3A, ARID4A, ARID4B, ARL4C, ARL8A, ARPC5, ARRB2, ARRDC3, ARRDC4, ASB8, ATF4, ATG3, ATP2B1, ATP5F1A, ATP5F1E, ATP5ME, ATP5MJ, ATP5MK, ATP6AP2, ATP6V0E1, ATXN1, B2M, BACH1, BASP1, BAZ2B, BBX, BCL6, BCL7B, BCLAF1, BICD2, BID, BLOC1S6, BNIP3L, BOD1L1, BPTF, BRD2, BRI3, BTF3, BTG1, BZW1, C3AR1, C5AR1, CACUL1, CALHM6, CALM2, CANX, CARD19, CASP4, CAST, CBL, CBX6, CCAR1, CCDC88A, CCDC88B, CCL3, CCL3L1, CCL4, CCNI, CCNY, CCT6A, CD14, CD1D, CD300LF, CD302, CD33, CD4, CD44, CD48, CD52, CD69, CD74, CD79A, CD84, CD86, CD93, CDC40, CDC42, CDK12, CDV3, CEBPA, CEBPB, CEBPD, CELF1, CEP170, CEP350, CFL1, CHD1, CHD2, CHD8, CIB1, CIITA, CIRBP, CIRSR, CITED2, CLEC12A, CLEC2B, CLEC7A, CLINT1, CLU, CMPK2, COTL1, COX6B1, COXFA4L3, CPEB4, CPVL, CRBN, CRIP1, CRTAP, CSDE1, CSF3R, CSNK1A1, CTDSP2, CTNNB1, CTSS, CTSZ, CUL3, CUL5, CXCL16, CXCL8, CXXC5, CYBA, CYLD, CYP1B1, CYTIP, DCP2, DDHD1, DDX17, DDX24, DDX3X, DDX5, DDX6, DDX60, DEDD2, DEF8, DENND3, DNAJB4, DNAJC1, DNAJC7, DSTYK, DUSP1, DYNC1LI2, EEF1A1, EEF1B2, EEF1G, EEF2, EIF1, EIF1B, EIF2A, EIF2S3, EIF3A, EIF3D, EIF3E, EIF3F, EIF3H, EIF3L, EIF3M, EIF4A1, EIF4B, EIF4H, EIF5, ELF4, ELOB, EMP3, EP300, EPN1, EPSTI1, ETV3, ETV6, EVI2B, EVI5, FAM91A1, FAR1, FCAR, FCER1G, FCGR1A, FCGRT, FCN1, FMNL1, FOLR3, FOS, FOXN3, FTH1, FUS, FXR1, G0S2, GAS7, GATAD1, GBP2, GGA1, GIMAP1, GLIPR1, GMFG, GNAI2, GNAS, GOLGA4, GOLGB1, GPR183, GRB2, GRN, GTF2I, H1-10, H3-3B, HADHA, HBA1, HBA2, HBB, HBEGF, HBP1, HEBP2, HECTD1, HERC5, HIF1A, HLA-C, HLA-DMA, HLA-DMB, HLA-DPA1, HLA-DPB1, HLA-DQA1, HLA-DQB1, HLA-DRA, HLA-DRB1, HLA-E, HMGA1, HMGB1, HMGB2, HMOX1, HNMT, HNRNPD, HNRNPH3, HNRNPUL1, HP, HP1BP3, HSD17B11, HSPA1A, HSPA8, HSPA9, ICAM1, IDS, IER3, IFI27, IFI35, IFI44, IFI44L, IFI6, IFIH1, IFIT1, IFIT2, IFIT3, IFITM1, IFITM2, IFITM3, IFNB1, IFNGR2, IL10RA, IL13RA1, IL1RAP, IL6R, IQGAP2, IQSEC1, IRAK3, IRF1, IRF2BP2, IRF7, ISG15, ISG20, IST1, ITCH, ITGAE, ITGB2, IVNS1ABP, JAML, JCHAIN, JUNB, JUND, KANSL1, KCMF1, KCNK6, KCTD20, KDELR1, KDM5A, KDM6B, KLF11, KLF13, KLF3, KLF4, KLHDC7B, KLHL24, KMT2A, KMT2C, KMT2E, KPNB1, KRT10, LACTB, LAPTM5, LDLR, LENG8, LGALS1, LGALS3, LGALS3BP, LGALS8, LGALS9, LITAF, LMO2, LMO4, LPGAT1, LRP1, LRRC75A, LRRK2, LTA4H, LUC7L3, LY6E, LYST, MAFG, MAP3K1, MAP3K2, MAP3K20, MAP3K3, MAPK6, MARCHF1, MARCHF7, MARCKS, MARCKSL1, MAVS, MAZ, MBD2, MBP, MCEMP1, MED13, MED13L, MEF2D, MGAT1, MGAT4A, MGST1, MIS18BP1, MKRN1, MRFAP1, MS4A4A, MT-ATP6, MT-ATP8, MT-CO1, MT-CO2, MT-CO3, MT-CYB, MT-ND1, MT-ND3, MT-ND4, MT-ND4L, MT-ND5, MT2A, MTCH1, MTHFR, MX1, MX2, MXD4, MXI1, MYL12A, MYL6, MYO1F, MYO9B, N4BP2L2, NABP1, NACA, NAP1L1, NCKAP1L, NCOA3, NCOA7, NFATC2IP, NFIA, NFIC, NFIL3, NFKBIA, NFKBID, NINJ1, NIPBL, NKIRAS2, NKTR, NLRP1, NOP53, NPC2, NPEPPS, NPM1, NRGN, NRIP1, NSA2, NUCLEOLIN, NUDT3, NUFIP2, NUP214, NUP50, OAS1, OAS2, OAS3, OASL, OAZ1, OGFRL1, OGT, ORAI2, OSBPL11, OSBPL8, OSM, OXA1L, P2RY13, PABPC1, PABPC4, PABPN1, PARP8, PARP9, PCBP2, PDCD4, PDPK1, PDS5B, PELI1, PFDN2, PFN1, PGLS, PHACTR1, PHACTR4, PHB2, PHF3, PHIP, PIAS1, PICALM, PID1, PIK3CG, PIK3R1, PJA2, PKM, PLAC8, PLCB1, PLEKHM2, PLEKHO1, PLEKHO2, PLIN2, PLSCR1, PLXDC2, PMAIP1, PNISR, PNN, PNRC1, POLR1D, POLR2A, POLR2J3, POU2F2, PPIF, PPIG, PPM1F, PPM1K, PPP1R12A, PPP1R14B, PPP1R18, PPP2R5C, PRAM1, PRKAG2, PRKCSH, PRMT2IP, PRNP, PRP4K, PRPF38B, PRPF40A, PRPF8, PRRC2B, PRRC2C, PSMG2, PTGER4, PTP4A2, PUM1, QKI, RAB11FIP1, RAB31, RACK1, RAP2B, RASSF2, RB1CC1, RBM3, RBM33, RBM5, RBPJ, RC3H2, RCOR1, REL, RELT, RESF1, REST, RFLNB, RGS2, RHOQ, RIOK3, RIT1, RNASE2, RNASEK, RNF130, RNF145, RNF166, RNF7, RNPEPL1, RPL10, RPL10A, RPL15, RPL17, RPL18, RPL22, RPL23, RPL24, RPL26, RPL29, RPL30, RPL31, RPL35, RPL36, RPL37, RPL4, RPL5, RPL6, RPL7A, RPL9, RPLP0, RPLP1, RPS10, RPS11, RPS13, RPS15, RPS16, RPS19, RPS2, RPS23, RPS24, RPS27A, RPS3A, RPS4Y1, RPS7, RPS8, RREB1, RSAD2, RSL1D1, RSL24D1, RSRP1, RUFY3, RXRA, S100A10, S100A11, S100A12, S100A4, S100A6, S100A8, S100A9, SAMD4B, SAMD9L, SAP25, SAP30BP, SCAF11, SCIMP, SEC11A, SEC14L1, SELL, SENP6, SERBP1, SERF2, SERINC1, SERPINA1, SERTAD3, SF1, SF3B1, SFPQ, SGK1, SH3BGRL3, SH3BP2, SHTN1, SIGLEC1, SIK3, SIRT7, SIVA1, SLC15A3, SLC25A3, SLC25A5, SLC25A6, SLC35E1, SLC43A2, SLC5A3, SLC7A7, SMAD3, SNRK, SNX18, SOD2, SON, SORL1, SOS2, SOX4, SP1, SP3, SPATS2L, SPEN, SQSTM1, SRRM2, SRSF10, SRSF4, SRSF5, SSR2, STAG2, STX16, STX3, STX7, SUSD6, SYF2, SYK, TACC1, TANK, TAX1BP1, TCF25, TENT2, TFEC, TGFB1, TGFBI, TGOLN2, THBS1, THEMIS2, TIMP2, TKT, TLE3, TMEM123, TMEM127, TMEM154, TMEM170B, TMEM176A, TMEM176B, TMEM70, TMSB10, TMSB4X, TNF, TNFAIP2, TNFAIP3, TNFRSF1A, TNFRSF1B, TNFSF10, TNNT1, TOMM20, TOMM7, TPD52L2, TPP2, TPR, TPT1, TRAF3IP3, TRIB1, TRIM38, TRIR, TRPS1, TSC22D4, TSEN34, TTC14, TTC3, TUBGCP2, TXNIP, TYMP, TYROBP, UBE2I, UBE2M, UBE2R2, UBE3A, UBL3, UBN1, UBR5, UPK3BL1, UQCR11, USP12, USP15, USP22, USP3, USP47, USP7, VASP, VCAN, VEGFA, VHL, VIM, VMP1, VPS13C, WAPL, WASF2, WDR82, WIPF1, WIPI2, WNK1, WSB1, XAF1, YIPF4, YPEL3, YY1, ZBTB16, ZBTB7A, ZC3H13, ZC3H7A, ZC3HAV1, ZDHHC7, ZEB2, ZFP36L1, ZFP91, ZFYVE16, ZKSCAN1, ZMYM2, ZNF106, ZNF207, ZNF217, ZNF292, ZNF331, ZNF385A, ZNF467, ZNF644, ZNF652, ZNF706, ZNF800

Column: mmc6.xlsx-DEG_Cluster17-Cluster_17
Genes (1731): A1BG, ABCG1, ABHD2, ABHD5, ABR, ABRACL, ACAP2, ACOX3, ACSL1, ACSL3, ACSL4, ACTB, ACTG1, ACTN1, ACTR2, ACTR3, ADAM17, ADAM9, ADAMTS2, ADAP1, ADAR, ADD3, ADGRE2, ADGRE5, ADH5, ADM, ADPRH, ADRB2, ADRM1, AFF1, AFF4, AGO1, AGO3, AGRN, AHCTF1, AHCYL1, AIMP1, AKIRIN2, AKNA, AKR1B1, AKT2, ALCAM, ALDH1A1, AMIGO2, AMPD2, ANKRD10, ANKRD28, ANKRD33B, ANKRD44, ANP32A, ANP32B, ANXA1, ANXA2R, AP1G1, AP1S2, AP2S1, AP3S1, AP5B1, APAF1, APBB1IP, APEX1, APLP2, APOBEC3A, APOBR, APOL1, APOL2, APOL6, APPL1, AQP9, ARAP1, ARAP2, ARGLU1, ARHGAP11A, ARHGAP30, ARHGAP45, ARHGAP9, ARHGDIB, ARHGEF2, ARID1A, ARID1B, ARID3A, ARID4A, ARID4B, ARID5A, ARL4C, ARL5B, ARL6IP1, ARL6IP4, ARL6IP5, ARL8B, ARMCX3, ARMCX6, ARPC2, ARRB1, ARRDC4, ASAH1, ASGR1, ASH1L, ASPH, ASXL2, ATF3, ATF5, ATF7IP, ATG101, ATG16L2, ATG2A, ATG7, ATM, ATP11B, ATP1A1, ATP1B1, ATP2C1, ATP5F1A, ATP5F1B, ATP5F1C, ATP5MC2, ATP5MC3, ATP5MG, ATP5MJ, ATP5PB, ATP5PO, ATP6V0A1, ATP6V0B, ATP6V0C, ATP6V0E1, ATP6V1A, ATP6V1B2, ATP6V1G1, ATRX, ATXN10, ATXN2, ATXN3, AZIN1, B3GNT2, B3GNT5, B4GALT5, BACH1, BANF1, BASP1, BAZ1A, BAZ1B, BAZ2B, BCL10, BCL2A1, BCL2L11, BCL6, BICD2, BIN1, BIRC6, BLVRA, BLZF1, BNIP3L, BORCS7, BRAF, BRCA2, BRD3, BRI3, BRK1, BRWD1, BTAF1, BTF3, BTF3L4, BTG3, BTK, BUD31, C11orf58, C11orf71, C12orf57, C16orf54, C1orf162, C1orf56, C21orf91, C5AR1, C5orf24, C9orf72, C9orf78, CAB39, CACNA1A, CACUL1, CACYBP, CALHM6, CALM1, CALM2, CALR, CAMK2D, CAMKK2, CAP1, CAPG, CAPRIN1, CAPZA1, CAPZA2, CARD8, CASP1, CASP10, CAST, CAT, CBL, CCAR1, CCDC117, CCDC12, CCL19, CCL3, CCL3L1, CCL4, CCL4L2, CCL5, CCL8, CCNDBP1, CCNI, CCNK, CCNL1, CCNT2, CCPG1, CCR1, CCR2, CCR7, CCT3, CCT5, CCT6A, CCT8, CD109, CD163, CD1D, CD2AP, CD300E, CD300LB, CD300LF, CD36, CD37, CD38, CD4, CD44, CD46, CD48, CD52, CD55, CD69, CD74, CD83, CD84, CD93, CDADC1, CDC42, CDC42EP3, CDC42SE1, CDC73, CDK14, CDK16, CDKN1A, CDKN2A, CDKN2B, CDKN2D, CEBPA, CEBPB, CEBPD, CEBPG, CEBPZ, CELF1, CELF2, CEP350, CERS6, CERT1, CFL1, CFLAR, CGAS, CH25H, CHCHD2, CHD1, CHD4, CHMP3, CHMP4A, CHST11, CHST15, CHURC1, CIAO1, CIB1, CIITA, CIMAP1B, CIRBP, CITED2, CKAP4, CKLF, CLEC12A, CLEC4A, CLN3, CLNS1A, CLTA, CLU, CMPK1, CMPK2, CMTM3, CMTM6, CNBP, CNIH1, CNOT8, CNPY3, COA3, COMMD3, COMMD6, COMMD8, COP1, COPB2, COPS3, COPZ1, COQ7, CORO1A, CORO7, COTL1, COX14, COX17, COX19, COX4I1, COX5A, COX7B, COX7C, COXFA4L3, CPEB2, CPNE1, CPNE5, CPPED1, CPVL, CRBN, CREB1, CREB5, CREM, CRIP1, CRLF3, CRTAP, CRTC3, CRYBG1, CS, CSDE1, CSF1R, CSF2RA, CSK, CSNK2A1, CSRNP1, CTBP1, CTCF, CTDSP1, CTDSP2, CTNNA1, CTNNB1, CTSC, CTSD, CTSS, CWC25, CXCL10, CXCL11, CXCL16, CXCL2, CXCL3, CXCL8, CXXC5, CXorf38, CYBC1, CYCS, CYLD, CYP1B1, CYP27A1, CYRIA, CYTH4, CYTIP, DAP, DAPP1, DAZAP2, DBF4, DBI, DCAF7, DCP1A, DCTN2, DDHD1, DDIT4, DDX17, DDX18, DDX27, DDX3X, DDX3Y, DDX42, DDX46, DDX5, DDX60, DDX60L, DEDD2, DEF8, DEFB1, DENND1B, DENND4A, DENND5A, DGCR6, DGKZ, DHX58, DIPK2A, DMTF1, DMXL2, DNAAF1, DNAJA1, DNAJB4, DNAJB6, DNAJB9, DNAJC7, DNTTIP1, DOCK11, DOCK4, DOK2, DOK3, DPEP2, DPP8, DPYD, DR1, DRAM1, DRAM2, DSE, DSTYK, DTX3L, DUSP1, DUSP3, DUSP6, DUT, DYNC1H1, DYNC1I2, DYNC2I1, DYNLL1, EBLN2, ECH1, ECHDC1, ECHS1, EDEM3, EEF1A1, EEF1B2, EEF1D, EEF1G, EEF2, EFTUD2, EGR1, EGR3, EHD1, EHD4, EID1, EID2, EIF1AX, EIF1B, EIF2AK2, EIF2S2, EIF2S3, EIF3D, EIF3E, EIF3F, EIF3H, EIF3K, EIF3L, EIF3M, EIF4A1, EIF4B, EIF4G2, EIF5B, ELF1, ELF2, ELK3, ELL2, EMC6, EMP1, EMP3, ENDOD1, ENG, ENPP2, ENTPD1, EPB41, EPB41L3, EPN1, EPRS1, EPSTI1, EREG, ERH, ERP29, ESD, ESYT2, ETF1, ETFA, ETV3, EVI2B, EVI5, EXOSC9, EXT1, EZH2, EZR, F13A1, FAM110A, FAM111A, FAM76B, FAM8A1, FAS, FBXL15, FBXL5, FBXO34, FCAR, FCER1G, FCGR1A, FCN1, FDX1, FEM1C, FERMT3, FFAR2, FGL2, FGR, FKBP1A, FKBP3, FLI1, FMNL1, FNBP1, FNBP4, FNDC3A, FNIP2, FNTA, FOS, FOSB, FOSL2, FOXC1, FOXO3, FPR1, FRG1, FRYL, FTH1, FTL, FUT4, FXYD5, FXYD6, FYB1, FYN, FZD1, G0S2, G3BP1, GABARAPL1, GADD45GIP1, GAK, GALM, GALNT2, GALNT3, GALNT4, GAPT, GAS7, GASK1B, GBP1, GBP2, GBP4, GBP5, GBP7, GCH1, GDI2, GID8, GIGYF2, GIMAP1, GIMAP2, GIMAP4, GIMAP7, GIMAP8, GIT2, GLG1, GLRX, GLRX3, GLRX5, GLYR1, GMFB, GMFG, GNA13, GNAI2, GNAQ, GNB4, GNG10, GNLY, GNS, GOLGA4, GPBP1, GPCPD1, GPR155, GPR183, GPR65, GPRIN3, GPSM3, GPT2, GPX4, GRB2, GRK3, GRN, GSAP, GSTM3, GSTO1, GSTP1, GTF2A2, GTF2B, GTPBP1, GTPBP4, GXYLT2, GYG1, GYPC, H1-0, H1-10, H3-3A, H3-3B, HACD4, HADHA, HAPLN3, HBEGF, HCK, HDAC1, HDAC2, HEATR9, HECA, HECTD1, HELZ2, HERC4, HERC5, HERC6, HERPUD1, HES4, HHEX, HIF1A, HINT1, HLA-A, HLA-B, HLA-C, HLA-DMA, HLA-DMB, HLA-DPA1, HLA-DPB1, HLA-DQA1, HLA-DQA2, HLA-DRA, HLA-E, HLA-F, HMGB1, HMGB2, HMGN2, HMGN3, HMOX1, HNMT, HNRNPA1, HNRNPA2B1, HNRNPA3, HNRNPC, HNRNPDL, HNRNPF, HNRNPH1, HNRNPK, HNRNPLL, HNRNPR, HNRNPUL2, HP1BP3, HRH2, HSBP1, HSD17B11, HSD17B4, HSH2D, HSP90AB1, HSPA1A, HSPA8, HSPA9, HSPE1, HVCN1, ID2, IDO1, IER3, IFFO2, IFI27, IFI30, IFI44, IFI44L, IFI6, IFIH1, IFIT1, IFIT2, IFIT3, IFIT5, IFITM2, IFITM3, IFNA1, IFNA14, IFNA2, IFNA8, IFNB1, IFNE, IFNGR2, IFT25, IFT56, IGFLR1, IKBKB, IL10RA, IL12A, IL15, IL15RA, IL16, IL18RAP, IL1R1, IL1RAP, IL1RN, IL27, IL32, IL4I1, IL6, IL6ST, IMMT, IMP3, INHBA, INSIG1, IRAK2, IRAK3, IRF1, IRF2BP2, IRF7, IRF8, IRS2, ISCU, ISG15, ISG20, ITGA4, ITGAE, ITGB2, ITGB8, ITM2B, ITPR1, JAG1, JAML, JARID2, JDP2, JKAMP, JOSD1, JPT1, JTB, JUNB, JUP, KARS1, KAT6A, KCNAB2, KCNE3, KCNK6, KDM2B, KDM5B, KDM6A, KIAA0232, KIDINS220, KIF22, KIF5B, KLF11, KLF2, KLF3, KLF4, KLF6, KLF9, KLHDC7B, KMT2A, KMT2C, KMT5B, LACTB, LAMTOR4, LAMTOR5, LAP3, LAPTM5, LASP1, LATS2, LBR, LCP1, LCP2, LDHB, LDLR, LENG8, LEPROT, LEPROTL1, LFNG, LGALS2, LGALS3BP, LHFPL2, LILRA5, LILRB1, LILRB2, LILRB4, LIMD2, LITAF, LLPH, LMBRD1, LMNB1, LONRF1, LPXN, LRCH4, LRPPRC, LRRC25, LRRC4, LRRC8C, LRRC8D, LRRFIP1, LRRFIP2, LRRK2, LSM10, LSM5, LSM6, LSM8, LSP1, LST1, LTA4H, LTB, LUC7L3, LY6E, LYAR, LYL1, LYSMD2, LYST, LYZ, M6PR, MACF1, MAF1, MAFB, MAFF, MAN1A1, MAP1LC3A, MAP1S, MAP2K6, MAP3K1, MAP3K20, MAP3K7CL, MAP4K4, MAP7D1, MAPK1IP1L, MAPK6, MAPKAPK2, MAPRE2, MARCHF1, MARCKSL1, MARF1, MASTL, MAT2A, MAVS, MBD4, MBNL1, MBP, MCL1, MCTS1, MDM2, MDM4, MEAF6, MED13, MED13L, MEF2C, MFNG, MFSD1, MGAT1, MGAT4A, MIA3, MIDN, MIS18BP1, MITF, MKNK2, MLLT10, MOB3A, MORF4L1, MORF4L2, MPHOSPH8, MPP1, MRPL20, MRPL57, MRPS21, MRPS34, MRPS6, MS4A6A, MS4A7, MSL1, MT-ATP6, MT-ATP8, MT-CO1, MT-ND4, MT2A, MTAP, MTCH1, MTDH, MTIF3, MTMR14, MTRF1L, MTSS1, MTX1, MX1, MX2, MXD1, MXI1, MYCBP2, MYL12B, MYLIP, MYO1E, MYO1F, MYO1G, N4BP1, N4BP2L2, NAA20, NABP1, NACA, NACC2, NAGK, NAIP, NAMPT, NANS, NAP1L1, NAPA, NARS1, NASP, NBPF19, NBPF9, NBR1, NCF2, NCK1, NCKAP1L, NCOA4, NCOA7, NCS1, NDST2, NDUFA11, NDUFAB1, NDUFB1, NDUFB5, NDUFS2, NDUFS4, NDUFS5, NDUFV2, NDUFV3, NECTIN2, NEDD1, NEDD4L, NEMP1, NEU4, NEURL3, NEXN, NFAM1, NFAT5, NFATC2IP, NFE2L2, NFIC, NFIL3, NFKB1, NFKB2, NFKBID, NFKBIZ, NHLRC3, NHSL2, NIPSNAP3A, NLRP1, NMD3, NMI, NOCT, NOL4L, NOMO3, NOP10, NOP53, NOTCH2, NPC1, NPC2, NPEPPS, NPIPB5, NPM1, NR4A1, NR4A3, NRG1, NRIP1, NRP2, NSL1, NT5C3A, NUCLEOLIN, NUDC, NUDT15, NUDT16, NUDT3, NUFIP2, NUMB, NUP214, NUP50, NUP62, NUTF2, NXT1, OAS1, OAS2, OAS3, OASL, OAZ2, OCIAD1, ODR4, OGFRL1, OGT, OLR1, OSBPL11, OSER1, OSM, OSR2, OSTC, OSTF1, OTUD1, OTUD4, OTULINL, OXR1, P2RX4, P2RY13, PA2G4, PABPC1, PABPN1, PAG1, PAIP2, PAK1, PALM2AKAP2, PAPOLA, PARK7, PARL, PARP12, PARP14, PATL1, PAXBP1, PBRM1, PCBP1, PCBP2, PCMT1, PCSK7, PDCD4, PDCD6, PDE4A, PDE4B, PDHB, PDK3, PDLIM2, PDP1, PEBP1, PELI1, PER1, PFDN4, PFDN5, PFKFB3, PFN1, PGAM1, PGAP1, PGGT1B, PHC2, PHF21A, PHKB, PIAS1, PID1, PIGA, PIK3AP1, PIK3CG, PILRB, PIM3, PITHD1, PLA1A, PLAUR, PLBD1, PLCG2, PLEK, PLEKHF2, PLEKHM2, PLEKHO2, PLIN2, PLP2, PLSCR1, PMAIP1, PMF1, PML, PNISR, PNKD, PNN, PNPLA8, PNPT1, PNRC2, POLD4, POLR2B, POLR2J3, POLR2L, POU2F2, PPA1, PPCS, PPHLN1, PPIA, PPIF, PPIG, PPIP5K2, PPM1F, PPM1K, PPP1CA, PPP1CB, PPP1CC, PPP1R12A, PPP1R15A, PPP1R18, PPP1R7, PPP1R9B, PPP2R1A, PPP2R2D, PPP2R5E, PPP4C, PPP4R2, PRAM1, PRDM1, PRDM8, PRDX3, PRKAR1A, PRKAR2A, PRKCB, PRKD3, PRKDC, PRKX, PRMT2, PRMT2IP, PRPF40A, PRPF6, PRPF8, PRR13, PRRC2C, PRXL2C, PSIP1, PSMA1, PSMA3, PSMA5, PSMB1, PSMB10, PSMD12, PSMD13, PSMG2, PSTPIP2, PTAFR, PTAR1, PTBP1, PTDSS1, PTGER4, PTGES3, PTGIR, PTGS2, PTMA, PTP4A2, PTPN1, PTPN6, PTPN7, PTPRE, PTX3, PXK, PXN, PYM1, QKI, RAB11A, RAB11FIP1, RAB12, RAB18, RAB27A, RAB3D, RAB4A, RAB5A, RAB5IF, RAB8A, RAB8B, RAC1, RAC2, RACK1, RAE1, RAF1, RALGAPA2, RAN, RANBP1, RAP1A, RAP2B, RAPGEF2, RARA, RASGRP3, RASSF2, RASSF3, RASSF4, RBBP4, RBBP6, RBL2, RBM23, RBM26, RBM39, RBM4, RBM6, RBM7, RBMS2, RBMX, RBP7, RBX1, RCBTB2, RCOR3, RCSD1, REC8, REL, RER1, RFK, RGL1, RGS18, RGS2, RHEBL1, RHOA, RHOB, RHOG, RHOH, RHOQ, RHOU, RIGI, RIN2, RIN3, RIPK1, RIPK2, RIT1, RLIM, RNASE2, RNASEK, RNF125, RNF130, RNF149, RNF166, RNF181, RNF19A, RNF19B, RNF213, RNPS1, RP2, RPAIN, RPL10, RPL10A, RPL11, RPL12, RPL13, RPL13A, RPL14, RPL15, RPL17, RPL18, RPL18A, RPL19, RPL21, RPL22, RPL23, RPL23A, RPL24, RPL26, RPL27, RPL27A, RPL29, RPL3, RPL31, RPL32, RPL34, RPL35, RPL35A, RPL36, RPL36A, RPL36AL, RPL38, RPL39, RPL4, RPL41, RPL5, RPL6, RPL7, RPL7A, RPL8, RPL9, RPLP0, RPLP1, RPLP2, RPS10, RPS11, RPS12, RPS13, RPS14, RPS15, RPS15A, RPS16, RPS17, RPS18, RPS19, RPS19BP1, RPS2, RPS20, RPS23, RPS24, RPS25, RPS26, RPS27, RPS27A, RPS28, RPS3, RPS3A, RPS4X, RPS5, RPS6, RPS6KA1, RPS6KA3, RPS6KA5, RPS7, RPS8, RPS9, RPSA, RRBP1, RRP12, RRP7A, RSAD2, RSBN1L, RSF1, RSL24D1, RSRP1, RTCB, RTRAF, RUBCN, RUNX3, RXRA, RYBP, S100A10, S100A11, S100A8, S100A9, S1PR3, SAMD4A, SAMD9, SAMD9L, SAMSN1, SAR1A, SASH3, SAT1, SAV1, SBNO1, SCAMP2, SCARB2, SCIMP, SCPEP1, SDCBP, SDHD, SEC11A, SEC13, SEC61G, SEL1L, SELENOH, SELENOK, SELPLG, SEM1, SEPHS2, SEPTIN6, SEPTIN7, SERBP1, SERINC5, SERPINA1, SERPINB6, SERPINB9, SERTAD3, SET, SETD5, SF1, SF3A3, SF3B5, SF3B6, SFPQ, SFT2D1, SFT2D2, SFT2D3, SGK1, SGMS1, SGMS2, SGTB, SH3BGRL3, SH3BP1, SH3BP2, SH3RF1, SHFL, SIAH2, SIGLEC1, SIPA1, SKAP2, SKIC8, SKP1, SLA, SLAMF7, SLBP, SLC11A1, SLC12A6, SLC16A3, SLC1A3, SLC20A1, SLC25A28, SLC25A3, SLC25A37, SLC25A5, SLC25A6, SLC26A11, SLC30A1, SLC35E1, SLC39A8, SLC43A2, SLC44A1, SLC66A3, SLC71A1, SLC7A5, SLC7A7, SLC9A8, SLCO3A1, SLFN5, SMARCA5, SMARCC2, SMC1A, SMC3, SMCHD1, SMCO4, SMG1, SMIM14, SMIM3, SMIM7, SMU1, SNAP23, SND1, SNRK, SNRPB2, SNRPD1, SNRPD2, SNRPD3, SNRPE, SNU13, SNX17, SNX18, SNX2, SNX27, SNX3, SNX30, SNX5, SOCS1, SOCS3, SOD1, SOD2, SORL1, SOS2, SOX4, SP1, SP100, SP3, SPAG7, SPAG9, SPATA13, SPATS2L, SPCS1, SPCS2, SPECC1, SPG11, SPG21, SPI1, SPOP, SPPL2A, SPRY2, SPSB3, SQSTM1, SRC, SRGAP2, SRP14, SRP19, SRP72, SRP9, SRRM1, SRSF2, SRSF6, SRSF7, SRSF9, SSB, SSBP4, SSH2, SSR2, SSR3, SSU72, ST8SIA4, STARD7, STAT1, STAT3, STK4, STX11, STX7, STXBP2, SUCLG1, SUCO, SUGP2, SUGT1, SULT1A1, SUMO2, SVBP, SYNE3, SYPL1, TACC3, TAF12, TAF15, TAF3, TAGAP, TAGLN2, TAOK1, TAOK3, TAP1, TAPBP, TARBP1, TARDBP, TBL1XR1, TCF7L2, TCN2, TDRD7, TENT4A, TENT4B, TENT5A, TET3, TGFBI, TGFBR2, TGIF1, THAP2, THBD, THBS1, THEMIS2, TICAM1, TIMM13, TIMP1, TIPARP, TKT, TLCD3A, TLE1, TLE3, TLK1, TLR2, TLR4, TLR5, TLR8, TM9SF3, TMA7, TMBIM4, TMCO1, TMED10, TMED5, TMEM123, TMEM154, TMEM165, TMEM167A, TMEM170B, TMEM176A, TMEM176B, TMEM33, TMEM70, TMPO, TMSB4X, TMT1A, TMX4, TNF, TNFAIP2, TNFAIP3, TNFAIP8, TNFRSF10B, TNFRSF1A, TNFRSF1B, TNFRSF21, TNFSF10, TNIP1, TNIP3, TNKS2, TNNT1, TNPO1, TNRC18, TNRC6B, TOMM6, TOMM7, TOP1, TOPORS, TP53BP2, TP53INP2, TPD52L2, TPI1, TPM3, TPM4, TPPP3, TPT1, TRABD, TRAF1, TRAF3IP2, TRAF3IP3, TRAPPC10, TRAPPC5, TREM1, TRIB1, TRIB2, TRIM22, TRIM25, TRIM26, TRIM33, TRIM38, TRIM44, TRIM56, TRIM8, TRIR, TRMT112, TRMT44, TRPS1, TSC22D2, TSC22D3, TSC22D4, TSEN34, TSNAX, TSPAN3, TSPOAP1, TTC14, TTC3, TTC39C, TUFM, TWF2, TXN, TXN2, TXNDC11, TXNIP, TXNL4B, TYROBP, U2SURP, UBA2, UBA3, UBA52, UBAC2, UBC, UBE2B, UBE2G1, UBE2I, UBE2J1, UBE2K, UBE2R2, UBE2V2, UBE2W, UBE2Z, UBN2, UBR2, UBR5, UBXN1, UCP2, UGP2, UNC119, UPB1, UPF2, UQCR10, UQCRB, UQCRC2, USP18, USP22, USP3, USP4, USP9Y, UXT, VAMP2, VAMP8, VAPA, VASP, VAV1, VCAN, VCPIP1, VDAC3, VEGFA, VIM, VMP1, VNN2, VPS13C, VPS28, VPS29, VPS35, VPS36, VPS41, VPS9D1, VSIR, WARS1, WASF2, WBP4, WDFY1, WDFY2, WDR1, WDR26, WDR45B, WDR82, WDR83OS, WHAMM, WIPF1, WIPI2, WNK1, WSB1, WWP1, XAF1, XBP1, XRCC5, XRCC6, XRN1, XRN2, YBX1, YBX3, YIPF4, YME1L1, YPEL2, YPEL3, YPEL5, YWHAB, YWHAE, YWHAG, YWHAH, YY1, ZBP1, ZBTB43, ZBTB44, ZBTB7A, ZC3HAV1, ZCCHC2, ZDHHC1, ZDHHC7, ZEB2, ZFAND1, ZFAND2A, ZFAND5, ZFC3H1, ZFP36L1, ZFP36L2, ZFY, ZFYVE16, ZKSCAN1, ZMAT3, ZNF106, ZNF124, ZNF148, ZNF267, ZNF276, ZNF281, ZNF292, ZNF331, ZNF430, ZNF503, ZNF518A, ZNF581, ZNF609, ZNF638, ZNF652, ZNF684, ZNF703, ZNFX1, ZNG1A, ZNG1E, ZNHIT1

Column: mmc6.xlsx-DEG_Cluster17-Cluster_17_1
Genes (1172): ABCA1, ABCD1, ABCG1, ABHD5, ABR, ABRACL, ABTB2, ACAP1, ACAP2, ACLY, ACOX3, ACSL1, ACSL3, ACSL4, ACTB, ACTG1, ACTR2, ADAM10, ADAM17, ADAM9, ADAP1, ADAR, ADGRE5, ADM, ADRB2, AFF1, AFF4, AGRN, AIF1, AKAP8L, AKT2, ALAS1, ALCAM, ALDH2, AMIGO2, AMPD2, ANKRD10, ANKRD33B, ANKRD44, ANP32A, ANXA1, ANXA2, ANXA2R, AP1G1, AP1S2, AP2B1, AP2S1, AP5B1, APAF1, APBB1IP, APOBEC3A, APOBR, APOL1, APOL2, APOL6, AQP9, ARAP1, ARAP2, ARHGAP11A, ARHGAP30, ARHGAP9, ARHGDIB, ARID4B, ARID5A, ARID5B, ARL5B, ARL6IP1, ARL6IP5, ARL8B, ARMC10, ARMCX6, ARPC1B, ARPC2, ARPC3, ARPC5, ARRB1, ASGR1, ATF3, ATF5, ATM, ATP11B, ATP1B1, ATP2B1, ATP2C1, ATP5F1E, ATP5IF1, ATP5MC2, ATP5ME, ATP5MF, ATP5MG, ATP5MJ, ATP5MK, ATP6V0E1, ATP6V1A, ATP6V1B2, ATP6V1D, ATP6V1G1, ATRX, AZIN1, B2M, B3GNT2, B3GNT5, B4GALT5, BACH1, BANF1, BAZ1A, BAZ2B, BCL2A1, BCL2L11, BHLHE40, BID, BIN1, BLOC1S1, BLVRB, BLZF1, BRAF, BRCA2, BTAF1, BTF3L4, BTG1, BTG3, BZW1, C12orf57, C1orf162, C1orf56, C21orf91, C2orf68, C3AR1, CACNA1A, CACYBP, CALHM6, CALM1, CALM2, CAMK2D, CAP1, CAPZA1, CARD8, CASP1, CASP10, CAST, CAT, CBR1, CBX6, CCDC117, CCDC12, CCDC71L, CCL19, CCL3, CCL3L1, CCL4, CCL4L2, CCL5, CCL8, CCM2, CCND3, CCNL1, CCR1, CCT5, CD109, CD14, CD2AP, CD2BP2, CD300A, CD300LF, CD36, CD38, CD3D, CD52, CD55, CD68, CD69, CD83, CD86, CD93, CDADC1, CDC42, CDC42EP3, CDK14, CDK16, CDK2AP2, CDKN1A, CDKN2A, CDKN2B, CDKN2D, CDV3, CEBPD, CELF2, CERS6, CERT1, CFL1, CGAS, CHCHD7, CHD1, CHD2, CHMP4A, CHST11, CHST15, CHURC1, CIAO2A, CITED2, CKB, CKLF, CLEC12A, CLEC2B, CLEC7A, CLIC2, CLIP4, CLN3, CMPK2, CNBP, CNOT1, COA3, COMMD1, COMMD8, COPS5, COPZ1, COQ7, CORO1A, COTL1, COX5B, COX6A1, COX6B1, COX7A2, COX7C, COXFA4L3, CPEB2, CPPED1, CPVL, CR1, CREB1, CREM, CRIP1, CRLS1, CSF1R, CSK, CSNK1A1, CSNK2A1, CSRNP1, CTBP2, CTCF, CTSC, CTSL, CTSS, CX3CR1, CXCL10, CXCL11, CXCL2, CXCR4, CYBA, CYBB, CYBC1, CYCS, CYFIP1, CYLD, CYP1B1, CYRIA, CYTH4, CYTIP, DAP, DAPP1, DBF4, DCP1A, DDX3X, DDX3Y, DDX46, DDX60L, DECR1, DEFB1, DENND1B, DENND4A, DENND5A, DGCR6, DHX58, DIPK2A, DNAAF1, DNAJA1, DNAJB4, DNAJB6, DNAJC8, DOCK11, DOCK4, DOK2, DOK3, DPY30, DPYD, DPYSL2, DRAM1, DSE, DUSP1, DUSP2, DUSP3, DUSP5, DUSP6, DUT, DYNC1H1, DYNC1I2, DYNLL1, DYNLT1, ECH1, ECHDC1, ECPAS, EDEM3, EEF1D, EFTUD2, EGR1, EGR3, EHD4, EID2, EIF1, EIF1B, EIF2AK2, EIF2S1, EIF2S2, EIF4A1, EIF5, EIF5B, ELF1, ELL2, ELOB, EMD, EMP1, EMP3, ENDOD1, ENO1, ENPP2, ENTPD1, EPB41, ERAP2, EREG, ERH, ESYT2, ETF1, ETFA, ETV3, ETV6, EXOSC9, EXT1, EZH2, F13A1, FAM107B, FAM217B, FAM8A1, FAS, FBXL15, FBXL5, FBXO34, FCER1G, FDX1, FEM1C, FERMT3, FES, FFAR2, FGL2, FGR, FKBP1A, FKBP5, FLI1, FNBP4, FNDC3A, FNIP2, FNTA, FOS, FOSL1, FOXC1, FPR1, FPR2, FRG1, FTL, FUT4, FYB1, FYN, FZD1, G3BP1, GAB2, GABARAP, GABARAPL1, GABARAPL2, GADD45B, GADD45GIP1, GAK, GALM, GALNT2, GALNT3, GAPT, GAS7, GASK1B, GBP1, GBP2, GBP4, GBP5, GBP7, GCH1, GIMAP1, GIMAP4, GIMAP7, GIT2, GLG1, GLIPR2, GLRX5, GLYR1, GMFG, GNA13, GNAQ, GNB4, GNG10, GNLY, GOLGA4, GOLPH3, GPBP1, GRAMD1B, GRN, GSTP1, GTF2B, GTF2H5, GTPBP4, GYG1, GYPC, H1-0, H3-3A, HAPLN3, HBA1, HBA2, HBB, HCK, HDAC1, HDAC2, HECA, HELZ2, HERC5, HES4, HIF1A, HIKESHI, HLA-A, HLA-B, HLA-C, HLA-DPA1, HLA-DPB1, HLA-DQB1, HLA-DRA, HLA-DRB1, HLA-DRB5, HLA-E, HLA-F, HMGA1, HMGB1, HMGB2, HMGB3, HMGN2, HMOX1, HNRNPA3, HNRNPC, HNRNPH1, HNRNPLL, HP1BP3, HPSE, HSBP1, HSPA1A, HSPB1, IARS2, ICAM1, ID2, IDH1, IDO1, IFI30, IFI35, IFI44, IFIH1, IFIT1, IFIT2, IFIT3, IFIT5, IFITM2, IFITM3, IFNA1, IFNA14, IFNA2, IFNA8, IFNB1, IFNE, IFNGR2, IFT56, IL10RA, IL12A, IL15, IL15RA, IL18RAP, IL1R1, IL1RN, IL27, IL27RA, IL32, IL4I1, IL6, IL6ST, IMP3, INHBA, INSIG1, IQGAP1, IQSEC1, IRAK1, IRAK2, IRAK3, IRF1, IRF3, IRF8, ISCA1, ISCU, ISG15, ISG20, ITGA5, ITGAX, ITGB2, ITGB8, ITM2B, ITPR1, ITPRID2, ITPRIPL2, JAG1, JAK3, JAML, JARID2, JCHAIN, JDP2, JOSD1, JPT1, JUND, JUP, KDM6A, KIAA0319L, KLF2, KLF4, KLF6, KMT2C, KPNA4, KPNB1, KRR1, LACTB, LAMTOR1, LAMTOR4, LAP3, LARS1, LBR, LCOR, LCP1, LCP2, LDHA, LDLR, LDLRAD4, LEPROT, LGALS1, LGALS2, LGALS3, LHFPL2, LILRB2, LILRB4, LIMD2, LMNA, LMNB1, LONRF1, LPIN2, LPXN, LRCH4, LRRC25, LRRC4, LRRFIP2, LRRK2, LSM10, LSM6, LSP1, LST1, LTA4H, LTB, LY6E, LYSMD2, LYST, LYZ, MACF1, MAFF, MAN1A1, MANF, MAP1LC3A, MAP3K1, MAP3K2, MAP4, MAP4K4, MAPK1IP1L, MAPK6, MAPK7, MAPKAPK2, MAPRE2, MARCHF1, MARCKS, MASTL, MAT2A, MAT2B, MAX, MBNL1, MBOAT7, MCEMP1, MCL1, MCTS1, MDM2, MDM4, MEA1, MEAF6, MECP2, MED13, MED13L, MEF2C, MEGF9, MFN1, MFSD1, MGST1, MIA2, MIA3, MIS18BP1, MITD1, MITF, MNDA, MPEG1, MPHOSPH8, MPP1, MRPL14, MRPL20, MRPL51, MRPL52, MRPL57, MRPS34, MRPS6, MS4A4A, MS4A6A, MSRB1, MT-ATP6, MT-CO2, MT-CO3, MT-CYB, MT-ND1, MT-ND3, MT1X, MTAP, MTCH1, MTHFR, MTIF3, MX1, MXD1, MYCBP, MYL12A, MYL12B, MYL6, MYLIP, MYO1E, MYO1F, MYO1G, N4BP1, NABP1, NAGK, NAIP, NAMPT, NANS, NARS1, NBR1, NCF2, NCOA7, NCS1, NDST2, NDUFA13, NDUFA3, NDUFA8, NDUFAB1, NDUFAF3, NDUFB1, NDUFB2, NDUFV3, NECTIN2, NEDD4L, NEDD8, NEMP1, NEU4, NEURL3, NEXN, NFAT5, NFIL3, NFKB1, NFKB2, NFKBIZ, NIBAN1, NINJ1, NMT1, NOCT, NOL4L, NOP10, NOSIP, NPC1, NPIPB5, NR3C1, NR4A2, NR4A3, NRBP1, NRIP1, NRP2, NSFL1C, NT5C3A, NUDT16, NUDT22, NUMB, NUP160, OAS2, OAS3, OASL, OAZ1, ORAI2, ORMDL2, OSCAR, OSER1, OSR2, OSTF1, OTUD1, OTUD5, P2RX4, P2RY13, PABPC4, PAK1, PAK2, PARP14, PATL1, PCGF5, PCMT1, PDCD6, PDE4A, PDE4B, PDK3, PDP1, PELI1, PER1, PFDN5, PFKFB3, PFN1, PGAP1, PHC2, PHF10, PHKB, PHLDA1, PICALM, PIK3AP1, PIM3, PIN4, PLA1A, PLAC8, PLAUR, PLEK, PLEKHM2, PMAIP1, PML, PNPLA8, PNPT1, PNRC1, PNRC2, POLR1F, POLR2F, POLR2L, POMP, POR, POU2F2, PPA1, PPCS, PPP1CB, PPP1R15A, PPP2R2D, PPP4C, PPP4R2, PRDM1, PRDM8, PRDX1, PRDX3, PRKAR1A, PRKCB, PRPF8, PRR13, PRRC2C, PRXL2C, PSMA1, PSMA3, PSMA4, PSMA7, PSMB3, PSMB9, PSMD1, PSMD12, PSMD4, PSTPIP2, PTAFR, PTGER4, PTGES3, PTGS2, PTMA, PTPN1, PTPN6, PTPRC, PTX3, PURB, PXK, PYCARD, QKI, RAB10, RAB11A, RAB12, RAB20, RAB27A, RAB5A, RAB5IF, RAB6A, RAB8B, RAC1, RALGAPA2, RAP1A, RAPGEF1, RAPGEF2, RASGRP3, RASSF2, RASSF3, RASSF4, RBBP4, RBBP6, RBM23, RBM6, RBM7, RBMS2, RBX1, RCBTB2, REL, REV3L, RFLNB, RGCC, RGL1, RGS1, RGS18, RGS2, RHEB, RHOA, RHOG, RHOU, RIGI, RIN2, RIOK3, RIPK1, RIPK2, RIPOR2, RLIM, RNASEK, RNF138, RNF181, RNF19A, RNF19B, RNF213, RPL10, RPL12, RPL13, RPL13A, RPL18A, RPL21, RPL27A, RPL3, RPL30, RPL31, RPL32, RPL34, RPL35, RPL36, RPL38, RPL39, RPL41, RPL7, RPL8, RPLP1, RPLP2, RPS14, RPS15, RPS17, RPS18, RPS19, RPS2, RPS25, RPS27, RPS27A, RPS27L, RPS29, RPS3, RPS3A, RPS4X, RPS4Y1, RPS6, RPS6KA1, RPS9, RRAGC, RSAD2, RSBN1L, RSRC1, RTCB, RUBCN, RUFY3, RUNX3, RYBP, S100A10, S100A11, S100A12, S100A4, S100A6, S100A8, S100A9, SAMD4B, SAMD9, SAMD9L, SAMHD1, SAP30, SAR1A, SASH3, SAT1, SAV1, SCAMP2, SCARB2, SCIMP, SDCBP, SDHC, SDHD, SEC23B, SEC61G, SELENOH, SELENOK, SELL, SELPLG, SEM1, SERF2, SERINC5, SERPINA1, SERPINB9, SF3B6, SFT2D1, SFT2D2, SGK1, SGMS1, SGMS2, SGTB, SH3BGRL3, SH3RF1, SHFL, SIAH2, SIPA1, SKAP2, SKIC8, SKP1, SLA, SLAMF7, SLBP, SLC11A1, SLC16A3, SLC16A7, SLC17A5, SLC1A3, SLC24A4, SLC25A28, SLC26A11, SLC39A8, SLC71A1, SLC7A5, SLC9A8, SMARCA5, SMARCD2, SMC1A, SMC3, SMCO4, SMG1, SMIM14, SMIM15, SMOX, SMU1, SNAP23, SNU13, SNX17, SNX18, SNX2, SNX3, SNX9, SOCS1, SOD2, SORL1, SP100, SPAG9, SPATS2L, SPCS2, SPG11, SPI1, SPOP, SPPL2A, SPRY2, SRC, SRGAP2, SRP14, SRP9, SRRM1, SRSF7, SSH2, ST8SIA4, STAT1, STK17A, STK17B, STK38, STK4, STX11, STX7, STXBP2, SUCLG1, SUMO2, SYNE3, TACC3, TAF12, TAGAP, TALDO1, TAMALIN, TAOK1, TAP1, TAPBP, TASOR, TBK1, TCF4, TCN2, TDRD7, TENT4A, TENT4B, TENT5A, TFRC, TGFB1, TGFBR2, TGIF1, THAP2, THOC7, TICAM1, TIMM8B, TIMP1, TIPARP, TLK1, TLR2, TLR4, TLR5, TMA7, TMBIM4, TMBIM6, TMCO1, TMEM167A, TMEM258, TMEM71, TMOD3, TMPO, TMSB10, TMSB4X, TMT1A, TNF, TNFAIP3, TNFAIP8, TNFRSF10B, TNFRSF1B, TNFRSF21, TNFSF10, TNFSF13B, TNIP1, TNIP3, TNRC6B, TOMM6, TP53BP2, TP53INP2, TPI1, TPM3, TPM4, TPT1, TRAF1, TRAF3IP2, TRAPPC1, TRAPPC10, TRAPPC3, TRAPPC5, TREM1, TRIB2, TRIM25, TRIM26, TRIM38, TRIM56, TRIM8, TRMT44, TRPS1, TSC22D2, TSC22D3, TSNAX, TSPO, TSPOAP1, TTC1, TTC39C, TXN, TXNDC11, TXNDC17, TXNIP, TXNL4B, TYMP, TYROBP, UBA3, UBA6, UBC, UBE2I, UBE2S, UBE2V2, UBE2Z, UBL5, UBN2, UBR2, UBR5, UCP2, UGP2, UQCR10, UQCR11, UQCRQ, USP18, USP9Y, VAMP2, VAMP8, VCAN, VCL, VCPIP1, VEGFA, VEZF1, VIM, VNN1, VNN2, VPS29, VPS35, VPS41, VSIR, WARS1, WDFY1, WDFY2, WHAMM, WIPF1, WNK1, WTAP, XBP1, XRN1, YBX3, YME1L1, YPEL2, YPEL3, YPEL5, YWHAB, YWHAE, YWHAG, YWHAH, ZBP1, ZBTB1, ZBTB16, ZBTB43, ZBTB7B, ZC3HAV1, ZCCHC2, ZFAND2A, ZFC3H1, ZFP36L1, ZFP36L2, ZFP91, ZFY, ZNF106, ZNF267, ZNF276, ZNF503, ZNF684, ZNFX1, ZNG1A
